Paper: PMC12546629
Gene lists read by software from the paper's tables and supplementary files (Rummagene). Names were converted to human gene symbols, whatever the organism studied; row order is not kept.

Column: 41598_2025_99818_MOESM1_ESM.csv--Gene
Genes (2308): TTC9 AGAP2 CLEC4M ACOT8 MLPH ITFG2 TMEM109 SRF CPTP MRPL2 TCTA CYP4F2 SLC66A2 GSTK1 GPR35 ZNF273 ISCA1 GTSE1 GM2A CDKN1A RARB NUP205 DHX32 DBI RASL12 SLC1A4 SERPINB8 FRMPD1 UXT MCM10 CTBS FANCC ORM1 CUBN TBCEL ATP6V1C1 DOCK6 TAAR5 NABP2 DNMT3B IVNS1ABP GZMA IFI27 PDHB ZNF507 MECR SLC68A1 SLC35G2 RNASEH2B CBFA2T2 PGRMC2 EIF3J ZBED2 DNASE1L3 ZNF32 ALG5 ANGPTL3 LCMT2 CYP11B1 GYPC SPINT1 ADGRB2 PHACTR4 RALY DBNDD1 RRS1 PTPN18 IGF1 MPPED1 NRG1 SERPINA10 GINS3 SPTLC2 MSTN NDUFS3 NEFH HSD17B2 TAF9B H4C7 SEC24D MAGEA11 ALDOC KRT38 NPEPL1 MINDY1 DOLPP1 CC2D1A CDON APOBEC1 DLGAP2 ABAT DNAH17 AP1S2 NCKAP1L TRPM8 HSPA6 SLC12A3 ADAM12 NDUFS1 PDHA2 ATP5MC1 GCM2 EGFL7 CHMP7 MRS2 CALM1 SAMD14 LIM2 NSL1 IFRD2 TYW2 ARHGEF11 KLF1 GADD45G OR6A2 SNRPA1 GSTZ1 CD3D GTF2A1 ACTL7A AURKAIP1 MYO19 JAK3 FCER1G HOXD11 ARPC2 ECSIT LYSET C4BPB PCGF2 GALNT14 AOPEP CADPS COL11A2 CD79A PAX6 TNPO3 RNF139 SCN4A AKAP1 MTX2 CAPN6 RANGRF TNFSF15 TPST1 UQCC1 SLC3A1 NME4 SOS1 MGLL MUTYH SLC15A1 ABLIM3 GPA33 URM1 IFIT2 CYB5B MMP17 SKAP1 EMC7 TBXA2R CS CTSL PAEP HPS6 KCNAB3 CCDC177 PRSS22 PPP1R3A ZXDB REST KRT37 VPS37C KHDRBS2 MAFK AGPAT1 JAKMIP2 ANG BOLA1 GPATCH1 LIPF PTPN4 HRC AP5M1 LDLRAD4 PKIA CLSTN2 SPATA2 PGBD5 PEX2 PAK3 MOSPD1 CPVL DNAJC15 ADCY3 LILRA6 FAM131B ZNF675 PHF2 BDH1 ZFAND1 SREBF2 DNAAF11 CAMKV LUC7L SPAG6 IBTK CRLF2 NR0B2 FOLR1 TEX2 ABHD2 PMF1 CSPG4 MRAS CCNA2 ZNF8 ETFDH LRRN2 AK1 DNPH1 TRIM17 GDAP1 AIRIM QPCTL BMP3 LONP1 CDH9 DHRS3 ADCK2 PSME3 GTF3C3 TRIP6 WDR45 FGD1 RBPJL STMN1 MAP3K3 CKS2 IL15RA ARMC6 APOL6 SLC25A44 ICAM5 MAPK13 POM121 DIO1 SMAP1 GFOD1 RNF144A CAPN5 ZNF286A SIRT4 NPY2R LAX1 LSR LAMB3 NPPA GRINA SLC38A7 SRR CGRRF1 CDK5 PHACTR1 GLRX3 HSD11B1 NREP RIN1 CIAO3 CGGBP1 ATP5PF GDPD2 MAPK8 KIR2DS3 ARHGEF6 SIRT5 CHST10 MRPS7 F5 HELLS SNUPN CCHCR1 RIN3 MAPKAPK2 IL10RA DNAJC7 MAL NAP1L4 DMPK NCBP2 NARS1 HCRT PDK2 SLC22A3 RIMS1 NDUFV2 DENND2B ERG NDUFAB1 RNF128 TUSC3 FARS2 H2AZ1 TSC1 POLRMT CACNA1E OMP PMEL SP140L KRTAP5-8 NOCT KCNN3 TDO2 CD82 TAS2R7 NME7 MAD2L1BP GNRH2 STK24 TNR VPREB3 COLQ CYP2J2 LPCAT4 LRRC23 ATP5F1B HMGCL TRIM44 PARVA C1orf116 PRKCH HPSE2 TNIP1 WDR59 PTRH2 F12 MACIR CLUH GLT8D1 GBA3 SIGLEC7 PSEN1 DEPDC5 ANO2 SMO SHROOM2 SMCP NPC2 MAPRE3 TRIAP1 MTOR FAABTP FBXO41 KANSL3 MYBBP1A STX17 GNL2 SERPINI2 KCNV2 TECR LHX6 RNF7 ABHD6 GPR65 MBD3 SLC6A4 MTCL2 SCGB1A1 PIH1D1 GJA5 PITPNC1 PSMD8 LRRC42 AKAP17A NOP16 ELL2 RELA ST6GALNAC4 HAO2 STK10 PDE11A GDPD5 PECR SDAD1 TNKS TESC MBOAT2 SPAG9 ORAI3 TIMELESS GCLC CLDN3 PIGV CAMK2G FAM110D ZRSR2 TFG SLC35C1 ARID4B ATP5PO PEX5 PSMB10 SRPK1 LAT CCL16 TOP3B ZNRF4 GRAP PRPF38B YIPF1 GOT2 AKAP6 ERF ETHE1 DLD AP2B1 CST4 SULT2B1 FXYD3 PGM1 ZNF688 CTSH PRG3 MOCS3 GPR161 PLAAT4 PTGER2 CLDN14 LRCH1 CDK12 LILRA4 RAB2A PGLYRP4 PCDH7 MRPL34 ZIC4 CHAC1 BTN2A2 COXFA4 CD70 HLA-DPB1 KITLG OCEL1 NNMT NFKBIA ADGRG3 GPR31 MYH15 PLA2G6 TLR6 APLNR C3AR1 RET PDSS1 DRD5 RGS16 ALS2CL TUT1 SASH1 PPP6C SEC14L2 MAPK10 GSTO1 NMUR1 NUDT18 PDE4A MRPS11 HOOK2 IGFBP2 PGAM2 SSBP2 ATP5ME FAM171A1 KCNJ14 POLR2J GRHPR MAPK1 FTO CYP17A1 SLC61A1 CHRNA6 ACVRL1 FRAS1 ALOX15B GJD2 GAA PAM16 HERC5 CRISP1 ADRB3 KCTD20 ETNK2 POP7 DNAH3 FBXW10B CYLC2 ACOT7 FAXDC2 NR0B1 MOK PLCG2 STX8 TBR1 WDR43 ACP2 GPR176 MRPL35 PTS ALAS1 CHRNA3 EPOR ADCY9 ENDOG RANBP17 SPR RAB33A CYP26A1 ADAM18 ARMCX5 EBAG9 MAN1B1 GTF2E1 ZNF200 BARX2 ASNS FASTK CCNJL DDX31 NODAL AIP CFAP44 BMS1 LDHAL6B STOML2 TMEM223 KLK14 NPC1L1 DIPK1A GP6 HDHD5 LYVE1 MED22 CFAP45 RBM12B TIGAR UQCRQ PPARGC1A TTC19 IFT27 ADSL MIEF1 GCA KLRD1 IL7R STT3A COA3 ETNPPL HCFC2 NDUFB4 SPINT2 MPC1 LRRC17 DDX56 IZUMO4 PSRC1 HMGN5 NR1H2 RGS12 STK4 CD37 ASCC2 GTPBP6 CNN2 FAM53B SHLD2 FRAT1 HNRNPUL2 TCN1 NEBL IPPK KIF4A ACTMAP TFDP2 STAT5B KCNG2 AIMP1 RBM38 ATP6V1D ADRA2B MAPKAPK3 C6orf47 NOS2 OR1F1 CXCL6 LY6G6C MADD PSME4 TRIP4 PHC3 CHST15 RIC3 ZNF701 TAL1 FBXL18 CIAPIN1 KRT14 CLIC5 KMT2D PLA2G2D SMG9 ACP6 PRKAG1 CCL11 UBE2C ZG16 SUOX SLC6A13 MIIP TBC1D10B MUC5AC DTX3 GNB1L VOPP1 DCTN6 ATF4 CTDP1 TSSK2 DPH2 VWA5A A4GALT GON4L CRH ZFTA BLNK MYRIP CRP TBX21 HEYL EFNB1 MMP26 CHAT ATP5PD IDH2 DCAF11 KIF16B PIP5K1C UNC119 C1GALT1 FAIM2 GADD45GIP1 NDUFA2 IL36A ABHD11 TUBD1 CORT TEX13A NMT1 SCUBE2 SLC22A4 MRPL48 LAG3 SLC17A5 CXCL12 DUSP3 PPP2R2B ATIC PNLIPRP1 EIF4EBP1 MMP14 BLTP3B CMC2 SNRPD2 TMEM214 ZBTB25 PPFIA3 TCTN1 CNNM1 PCSK7 SIRT2 RARA ROGDI NXPH3 ATP5MJ QDPR CD53 PAK4 GCFC2 HLA-DMB THADA GNAO1 OXSM RHOG ZNF253 A4GNT UTY COL11A1 GABRQ COX15 PLLP LPAR3 FTH1 RNF8 ATXN3L FAM111A STAT4 ADRA2A LIMD2 TCTN3 MGST2 OR12D2 HS3ST2 AMELY SIGLEC5 SLC29A3 PGPEP1 PRKCE EIF3F TTK VEZT ELANE ZNF839 COX11 NUDT15 MOG LHPP NEUROD6 S1PR4 ZNF81 GAK SHISAL1 CLDN10 ZBTB7B MMP25 STEAP3 ST3GAL5 PI15 DPF3 PON2 KIF5A SNAPC3 ZNF682 H4C1 C22orf31 LILRB4 EI24 YIPF4 RDH16 UBR4 DENR CDH15 KAZALD1 IFT25 ASCL3 TACO1 KATNIP MAP3K10 KIR3DS1 KCNMB2 SERPINA2 SLC25A11 YRDC TLL2 CDK16 TUBB2B TMEM187 SLC44A1 CELA3B ACO1 SLC14A1 GOT1 MICAL2 PCYT2 PPP1R2C PPM1F CCNG1 SLC11A1 F2 PCDHGA1 RAB13 OSTF1 SERPINA1 MRPL4 ETV5 CSDC2 UBL4A CD19 TAPBP UBE2L3 CYP1A1 SOCS1 ART1 VGLL3 C10orf95 TRIT1 MNT TLX1 KRT31 COX10 TNFAIP3 TBL1X PSMG1 CPA2 MLLT11 HSPH1 RBM34 LRIG1 FRAT2 STX3 COX6C NDUFV1 MRPL20 ITGB1BP2 CHI3L2 NDUFB5 ARPC5L SMPD1 CLEC1B PPP1R14B STAMBP SDHB LARP1 PSG11 EEF2KMT GDE1 PCDH11X EFEMP2 LIMS2 NHERF1 RPS15A MAN1C1 SAMM50 LALBA MED16 PSMC3IP ZNF148 ST6GALNAC2 OR3A2 JCAD ZNHIT1 SLC17A4 STRA6 PTPRH ZNF646 NDUFB3 NSD3 INPP5B PYGO1 ADAMTS9 LARP7 SMAGP ELAC2 HDDC2 SPN COPS5 MMP12 INPP5J CEP104 DESI2 TMX2 PSORS1C2 ATAD5 CWC25 KCTD9 RNF187 CCR2 ELP6 MAP2 SEL1L3 SOD3 PPP2R5B MAP2K7 CRMP1 TREM1 PABPC4 HIRA ERCC8 SH3TC1 PTPRO CLCN1 MAK16 OR2H2 NIN NANS CCDC87 MMACHC CYP27A1 GNAZ RGS14 OXCT2 SLC48A1 C11orf21 ST8SIA2 ANXA9 PRMT3 ALDH1B1 RNASEL SNRPB SULT4A1 POPDC3 CARTPT LYZL6 PLA2G1B NDUFA9 ZNF331 ATP8B4 STK25 MYH4 PLAC1 NXPE3 TFRC DUT MRPS33 PLEKHB1 UPK1B RUSC1 PRSS53 PPP6R1 ADRA1B SPTBN5 CALB1 FXYD2 UFD1 PREB APPL1 UBIAD1 ADAMTS13 RPL27 SLC6A9 PPY GEMIN8 PSMB3 BACE1 SLC16A8 PCDHB11 TM9SF4 PGK1 SMIM10L1 CD247 ITCH EFNA1 HGS TPMT COX7A2 EGR4 SGSM3 ARHGEF10L ARFRP1 DHCR7 HIGD1A GCC1 CTRB2 MSL3 TMEM147 EIF2S2 RNF10 SLC12A2 ZNF384 TAS2R9 TREML2 CABP5 TXNDC15 MAF DAAM2 FHL3 HBD GPRC5B CCDC69 GLT8D2 IMPA2 DRG1 JUP WIPI1 SLC5A2 GCN1 ZNHIT3 NDC1 CUX1 CAPN9 PPP4R3A CISD1 NDUFA13 S100A13 COX7C FAM162A KXD1 RBP1 NAT9 IFT122 DGKG JMJD6 MPC2 CHMP6 AADAC PIK3CD CSF1R REC8 IFT57 RWDD1 IL2 EXTL2 UBC MCOLN3 TMEM160 RORC DARS1 TIMM8B HCCS SOS2 CDC34 SPACA9 DTX2 CCDC6 TPX2 TMEM185B ANKRA2 C6 IGBP1 NOTCH1 ARFIP1 GABRR1 SAP30 KIAA0586 MSRA BPGM SOCS7 RABAC1 METTL4 CHRD PPIC XPNPEP3 ZNF280A DECR1 MAPK8IP2 UBE2D4 PNMA3 EN1 LDHA SYT5 P4HA2 GFRA1 AAGAB SPATS2L HOXB2 FASTKD1 ARPIN UQCRB FUZ KLHL27 NIPAL2 DRP2 BAG1 NAGLU RNF123 ST6GALNAC5 PHB2 RFPL3 CDH18 DSCC1 PXDN RNF167 RGS3 KIAA0319L CDH8 HK1 VAMP5 DLX4 UNC93A OR10J1 CKMT2 MGAM2 ABHD10 PHYH RBFA SSX1 STX18 CNOT4 MRPL52 CPN2 HYAL1 STRN KCNQ2 NAGA SEC23A SHB FGF9 USP21 PLCB2 VWF DEXI TLL1 S100A5 PIP5K1A BEST2 SLC16A1 BCS1L MISP GAPDHS FOXD2 ACHE BCL2L10 CLOCK NXPH4 LYRM1 SLC25A3 PNPLA6 TMEM134 BMP10 TIMM8A MC5R MAEA PSMA7 TCF7 PPP1R13B ITGA2B RUBCN COQ3 MAP6D1 SF3A2 TRIM31 GNGT1 ZNF248 DPEP1 FAM149A TNNI2 C21orf91 P3H2 LAMA3 CDK2AP1 B4GALT6 SUGP1 LST1 PKN1 DMC1 MRPS22 PLAAT2 CCR1 IER2 TP73 HPCAL4 ADAM11 ADORA3 SAFB2 DKK1 GMPR2 PLOD1 CLCA4 PTGDR2 ATP1B2 CHST1 DACT1 NDRG2 SCGB2A2 PTGDS GIP METTL22 B4GALT3 PTDSS1 SH2D3A CDC6 LBP ACTR8 NEUROD2 CSNK2B KRT10 CTAGE1 ABCD1 HSD3B1 RNF17 DNAH9 ATP5F1A PTN CDCA4 PLA2G5 CTSB DXO JPT1 NDUFB8 TUBAL3 NDUFB11 OBP2A IMMT LYRM9 C9 GDF5 TSPO PLPPR1 CD80 MYH1 HUS1 KLHL18 CA14 COX5B CPNE7 IER3IP1 NDUFA10 KCNQ4 ESRRA LAIR1 SIRAL2 GDF2 S1PR2 BRD9 NUDT9 ADO HPSE TBX6 HOXC10 QSER1 PDK1 TBX5 PLA2G12A KCNK3 SLC33A1 TWNK EMG1 HTR3B GREM1 ATP5F1E POMP ELL3 ABT1 ETF1 LYPD1 PPID PYHIN1 CLEC11A SYN1 EYA3 ATG2A FBXW4 LTB B9D1 TUSC2 OVOL3 EMP2 SLC35E3 IL4 KYAT1 THG1L ASAP3 NSUN7 MRPS14 TACR2 CPLX2 ACTR1A COL21A1 PPP1R26 AVIL ANK1 TRAPPC14 CYREN CYP2C8 CERK CD33 VTI1B RARG STX10 MFF TAF4B PRMT2 POLR2F CTNNBL1 PPP1R3C TMEM184C ADGRG1 CFAP46 FHL2 KIAA0408 MTA2 ECI2 KLKB1 NOL3 MNS1 MRPL24 MYL6B COA7 ZNF117 KREMEN2 BCCIP ACSL6 MOSPD3 IPO13 GNG5 FAM169A MYOZ3 TP63 SSNA1 RPH3AL GRIN2A CSHL1 IPO4 TRPC6 PARL NFRKB DUS2 TEX261 LRBA MMADHC NCR2 SPRR1B ACKR5 OASL FGD2 GRK4 TAGLN3 PTGES2 KIF22 PHF1 GCSH TNFRSF8 PARP1 CYCS AIMP2 SEC14L5 AMHR2 CDKN2C IFNA16 TCIRG1 UQCRFS1 CEACAM4 ALOX5 MAPKAP1 FZD9 AFM EMILIN2 KYNU TASL WRAP73 CIRBP MID1 CHUK MRPL22 CCAR2 KCNH4 ZIC3 RETREG3 EPHX1 IFI35 FKBP10 TNFRSF10B ADAM19 CCR6 ARMC7 MMP20 SLC22A8 MAPK12 OGFRL1 SEMA6D TCF7L1 TBX10 SLC38A1 NGF TRAIP MAPK6 KATNB1 SIPA1 ASB7 C11orf16 RGN AHSG ZNF629 HCRTR2 GNG13 VCX2 NEURL1 BRME1 MAST2 TFR2 PHKA1 PMEPA1 SLC5A1 EXPH5 FAM216A ZCCHC4 FXYD6 SLC38A6 REG1B MRPS30 EOLA1 USP49 DCLK2 S100A14 CEP72 BTN1A1 CYRIA KIT PXMP4 STARD8 PRPH2 SLC31A2 SV2A H2BC14 SHC3 ADAMTS2 TGFB2 RAD51D INPP5K TNFSF10 BSG DENND3 MED27 DUSP9 ALOXE3 DLAT C11orf24 E2F1 SNF8 TTC38 RAB3IL1 EXO1 CIAO2B XCR1 SLC25A4 TARP SLC6A5 ATG5 CLCN4 MOGAT2 PAK6 COX5A HCRTR1 ARAP3 DNAJC22 GHSR DMAC2 GPN2 FAM204A ADAM23 AIPL1 CHCHD3 HACL2 PCCB TERT ZNF395 ZKSCAN8 SMCO4 SLC6A8 SNAPC5 PPIF ITPR3 CCZ1 FAM222B MRPS10 OSBPL3 DUS1L NKIRAS2 PSMD7 CYC1 SNTA1 GPR68 SIKE1 SCG5 RAB3B DNAH6 GLRX5 CPA4 MAMLD1 PPA2 ATP5MG LIN37 TMCC2 EIF5A2 POLR1D ERCC6 TGFA STEAP1B TSPAN13 SLC44A4 SLC25A15 TMPRSS5 ZNF862 ARL6IP4 ZFTRAF1 PCSK6 DOK3 TCP11 CCDC170 STK38L HMGCS1 LONRF3 KDR POLR2H CP LILRB3 MED31 BARX1 CCR7 IFNA17 TRAF3IP2 RALB ANKLE2 OSGEP FAM174C CLIP2 NDN CDH4 NR6A1 NUCB1 CHD2 CHST7 MARCHF5 TFCP2L1 SLC25A12 PARVB B9D2 ARHGAP11A ERO1B GUCY2D ERVMER34-1 GTF3A CNPPD1 ARHGAP24 RPAP1 HOXB9 F7 PSMA1 SMNDC1 FA2H TRIM8 RPIA PIK3CB SERHL2 RBFOX2 TDRD1 PPM1A CRTC3 TDP1 MYBPC3 CCN4 NTN1 KIF21B PADI4 IRS1 GRB7 UCHL3 CCDC40 MTO1 MTIF2 NUP88 RIC8B ZNF576 NEK11 TSLIG2 TACR3 ATP5MC3 CTRC SNAP29 NRSN2 SOX17 ATP9B GOLPH3 TUBG1 BHLHE41 CCNE1 GRIN2D PCDHB3 PKMYT1 SLC41A3 MCM7 SERPINA5 CD1E TRNAU1AP MRPL49 DDX11 UNC5C LETM1 PLCH2 NPPB KNOP1 KRT6A SLC35F2 CYP3A7-CYP3A51P SDHAF1 GRB2 IL17RB WWOX BSN PEG10 INSL4 PCGF1 UAP1L1 CETN1 NFATC3 FAN1 DDX43 TRAPPC6A ABCB7 MMP13 HOXC11 A1CF QSOX1 LMO2 NCAN ZDHHC4 KCNA2 CXCR1 ZNF141 INAVA REEP2 P4HTM PARP6 PSAT1 COQ9 APEH PELO RBM6 DPP8 TMC6 ASB13 NPY PTCRA CTPS1 KBTBD11 IL10RB PSTPIP1 PARK7 NDUFB1 C1QL1 SYCP1 FBP2 STXBP5L STX4 PHKB DESI1 PLEK SNU13 ANKRD28 ZBTB17 COX8A SEMA3A SMU1 PSG5 H2BC5 ANKS1B NDUFA6 GNA13 BATF DIDO1 SPEF1 ST3GAL6 SF3B5 RCC1 ZNF770 CEP70 YBX2 RPL26L1 FCGRT CBFA2T3 WFDC2 RAB28 APOB EIF2D CYP2A7 TCP10L KYAT3 GC THSD4 NDST3 TMOD3 ARG2 DPP6 CACNA1I RAB11FIP5 UCP3 PDE3B AKIRIN2 TLR3 CCNK SP4 UQCR11 MYBPH SLC6A12 ITPKB PTPRT HMBS PLEKHA6 GPRC5C TAOK3 PIGZ DTNB TNFRSF9 PNP MBTPS2 ERC1 TMEM151B TMEM242 KAT5 MSRB2 TNNT3 CHST4 SLC9A8 SEMA5A BST2 RPS6KA2 PUS1 TIMM10 SELENOW PSMD3 PMFBP1 SASH3 HSPE1 MRPL23 FLT3 SDHAF3 ETV7 SH3BP4 TWF2 WDR55 KCMF1 SPAM1 HFE INPP4A C1orf21 POLL IGFALS CUL9 PUS3 SCYL2 SSH1 NOP14 MRPL9 RPS18 RPLP1 RPL9 MICALL1 CIDEB TMEM222 TSPAN15 SLC4A4 CD5 CALCB KCNA5 WWC1 PPP1CC ROR2 LMO1 QTMAN CHD7 RPS17 SEMA6A ORC4 LRP8 VPS26C TCN2 SNTG1 PTCD3 NPAP1 WNT11 PIWIL1 PDGFRB GPATCH2L ZNF85 FHOD3 FZD2 GDF10 APAF1 CDR2L SEMA4A PGAP4 FLNB MNDA SGCB KIF11 FOXK2 KCNA4 SLC6A6 TBL2 XDH ISOC1 KBTBD2 HSD17B10 MMP27 KCNJ8 OARD1 VDAC2 SLC1A2 NEUROG1 IFNA4 IGK ZSCAN32 TMEM140 TDRD3 DBF4B COX7B DRD1 SELPLG SNAI1 LTA ABCE1 BABAM2 CD86 NDUFA8 ATXN7L3B UQCRC1 XPNPEP2 TAP2 CDC20 FOSL2 BHMT2 TIMM13 COL19A1 BIRC7 PDPR GDF9 MOCS2 UQCR10 BMX WDR12 GBX1 PTPN6 SGK1 RASSF2 F2RL1 CCDC30 ZNF212 MEGF8 RCE1 PDE7B AMOT ACKR2 CARS2 SLC12A6 DKK3 B3GALT4 CLMN FANCE GTPBP3 UBQLN4 NUBPL HAVCR1 RPL39L GPR21 OPRPN UBE2NL CFAP74 BMP8A AGT ZCCHC24 SYT2 MRPL12 PPP1R14D SIX2 DGCR2 MYH13 GNL3L DUOX2 CACFD1 MDFI TXNL1 TRIM14 CAMKK2 RNF19B HEBP1 NDUFB2 CDH1 PRL SERPINB6 RAMP3 H2BC15 PEX12 MRPL13 PXMP2 ABCC10 TNIP2 CYB561D2 ACADL TMEM230 VPS51 P2RY10 PROC EIF2B4 IRAK1 HAL CFHR2 MTSS2 COL15A1 SUCLG1 BMAL2 GZMH NECAB3 ENTPD1 FOLH1 CYP2E1 CSNK1G2 ARAF F8 TBX19 SOAT2 PKM UROD HSF1 TRIP10 UCHL1 RPS16 RELN SP110 PILRA ICAM2 YIF1A NQO1 PDCD2 PRPS1L1 ADTRP RETREG2 RASL11B PARP12 TAS2R16 PAX8 RBM48 PBLD SOBP ATP6V1F IGFBP5 KCNMB4 OGFOD2 POLR2K OR2C1 TPI1 VAC14 CLCA1 ADARB2 GIMAP6 ACSM3 RCAN2 GPR50 VAPA REG3A CEP41 TSGA10 AIF1 ZBTB22 RBMX2 PRKACA LUZP4 METTL9 C5 FGF6 CHRNB1 RALGPS1 NSFL1C CHGB ACSS3 PSMD2 TGM3 MCTS1 CHP1 ZNF391 TYRP1 CYP27B1 TPM1 ADAMTS12 TARBP2 SQOR COPZ1 CHRNA5 RBM19 TM7SF2 EDEM1 SS18L2 POU5F1B PORCN PSMB5 NR2C2 KLK13 LHX3 TBKBP1 GLA ZNF574 SST HSBP1 CTNNBIP1 HTR4 GPR157 GRID2 MRPS18B TMEM11 ACAN EPX STAC ACYP2 POGLUT2 GGTLC1 SLC25A46 MS4A4A USPL1 LDB2 PHOX2B PLG ZZEF1 SLCO1C1 POLR3K PLXNC1 SETBP1 OR2J2 PGAP2 C1orf50 GIT1 PSG6 POU2F2 SLC17A1 CHST2 ARL4D SIRT6 PARP8 FOXA2 KCNN1 BMP8B PRKX SLC35A2 GRSF1 SNRNP25 TSLIG3A CYP2A6 ANGPTL8 ACTN3 IGH ADAMTS3 CUEDC2 RAB32 SSH3 KIAA0930 ANO1 ARR3 ELF3 MIP SMG8 TIAM1 IL36RN DIABLO CCNA1 CARS1 MPI PDHA1 EHD3 MYBPC2 FKTN CST3 UBE2S GREM2 CDK2 FAM184A PTGS1 GSPT1 GUCA1B CLCF1 PDZK1 RPS6KA1 PSMB2 IFFO1 ATG3 C3orf18 RPS6KA6 ACOT13 TXNRD1 PCDHA9 OPN3 RHOD POPDC2 PSMB9 GNPAT RLBP1 TRIM68 LRRN3 ZNF37A TUT4 GPLD1 CBX2 NDUFAF3 GCHFR SH2D3C STIMATE NINL PICK1 NEUROG3 MAP1A SLC43A3 IFNGR2 HMGA2 FCGR3B SLC25A38 TSPAN31 RNF4 PRB4 ELMO1 HOXB3 NME6 FBXO31 SIT1 MPP3 GIMAP4 HBE1 TIMP2 PRKD2 ADIPOR1 PAFAH2 EOLA2 ARHGEF15 CASD1 C1QA CAMP CDT1 TBC1D22A PRAF2 ATP6V0B ZNF592 STX7 HILPDA REM1 UROS SH3GL2 PRB1 SPATS2 CDC25B COX7A1 SLC24A2 CDK20 BLTP2 BEND5 CEACAM1 RXRG GPX7 KRT81 RAB3A FCGBP TMPRSS3 NEK4 TBC1D1 VAV2 FOXM1 KRT32 ADCYAP1 MERTK ERCC1 GABRD MST1R NEU3 SEMA4F SPATA6L MARCHF3 MPST SF3A3 GML KIR2DS5 GABBR1 NDUFA1 H1-2 EMC6 CD207 FAS PNN SYNGR1 MRPL15 PUF60 BIN1 WWP1 CSTF2 RIMBP2 APOO OR1A1 RBKS HOXB5 SLC2A11 ANKRD34C KDELR2 SLC9A2 SURF1 AKT3 OPRL1 AGTR2 LSM2 ATXN7L1 HOXC4 PDZRN3 NFKBIL1 CNTN6 PCDHGB5 APOL2 NDOR1 ARK2N PSPN EIF2B2 INPP1 WDR77 MLX ATRAID SOCS2 PSTPIP2 RO60 LMAN2 MPP2 CDH10 WDR4 JPH3 CEND1 ATP5F1C WDCP LPAR2 GABRA5 SERPINF1 SLC30A4 GUCY1A2 FTSJ1 SFT2D2 SLC10A2 SOX13 OPCML GPATCH4 SYP ZNF480 TOMM34 KEAP1 CSNK1D DLGAP4 ITPKC ALG3 PAPPA2 COX4I1 TLE3 KDM5A NOP10 TMEM212 PPP2R2D SCN10A MYO15B RASSF9 NIPSNAP2 DYNLT1 MAPT DCC ATP2B2 ZNF219 HABP2 CLEC16A ARSL CEP250 RABGAP1L LY6H PRM1 FGF12 PSMB6 SEC61A2 WASHC5 TMCO1 DIP2C NOS1 GBE1 NUDT4 PGP ZNF415 MFSD11 LTA4H GLRX2 SMOX SERPINA6 OR2S2 VCAM1 NSDHL IDH3A UQCRC2 FCN3 EPHB4 DBR1 CFAP410 ZNF93 CA9 BTN3A3 SUPT5H EIF3K ACYP1 TRPA1 SLC1A5 PSCA EXT2 SQSTM1 NDUFAF4 VWA8 SEMA3G CCL27 TTLL12 UBP1 FCGR2C ARHGAP28 COA4 SLC67A1 MAP3K8 HACD1 CENPA TIMM22 DHRS2 MDH1 PIK3R5 SMUG1 P3H1 BTBD8 MYBL2 RFTN1 HESX1 ENO3 TXNL4B MDH2 CRADD ITGB7 TP53TG5 PRDM4 ZNF234 WASHC3 MYH14 AFG3L2

Column: 41598_2025_99818_MOESM3_ESM.xls-自己-AKR1A1
Genes (305): HAX1 PDHB PRKACA B4GALT7 ARTN AK3 MDH2 NUP98 PKM GFPT1 IER3 NUP107 RBCK1 PGM2 CHST6 KIF2A RANBP2 BIK PGAM4 PFKL ERO1A RARS1 LDHC TPR NUP188 KIF20A AGL LDHAL6B GOT2 NUP37 ADH1A PLOD2 NUP160 GAL3ST1 SLC35A3 FBP2 GCLC CLDN9 LCT NSDHL POLR3K NUP85 HSPA5 PYGB NUP88 TGFA ADH1B EFNA3 DCN NUP50 GALE ADH7 PRPS1 HS6ST2 QSOX1 SLC2A4 DLD IRS2 LHPP ALDH3B1 GPC4 PFKM LDHA ME2 NUP58 SAP30 TPST1 PLOD1 CAPN5 CITED2 ADH6 PGK1 SOX9 ACSS1 ENO3 PPFIA4 COL5A1 MIF ADPGK GMPPB ADH5 PAM ECD PGM2L1 NUP35 P4HA1 PDK3 KDELR3 LHX9 RRAGD RPE GOT1 GPC3 ARPP19 CHST4 POM121C DLAT CHPF HMMR CD4 PDHA2 NUP93 XYLT2 ALDH1B1 GPR87 CHPF2 B3GALT6 ALDH3B2 SLC25A13 ALDH1A3 NUP133 PSMC4 PRKACG ZNF292 NUP42 VCAN PKLR G6PD CHST1 VLDLR SDC2 PRKACB CHST12 COG2 IL13RA1 PPP2R5D ANKZF1 GMPPA DSC2 HS2ST1 SPAG4 PPIA PRKAA1 GLCE PHKA2 MDH1 SEH1L ENO1 ENO2 ALDOC BPGM PFKP GFUS AGRN ENO4 NUP205 EGLN3 GALK2 B3GNT3 GNPDA2 B4GALT2 TFF3 GUSB PPP2CA PYGL FKBP4 PGAM2 CXCR4 HK1 GALM NUP210 MET ANGPTL4 ANG FBP1 TP53 SDC1 ALDH9A1 PCK1 IDUA SOD1 PGP MPC2 SLC25A10 NT5E MIOX PDHA1 EXT2 IGFBP3 LDHAL6A TXN CYB5A FOXK1 PFKFB2 NUP214 SDC3 HOMER1 DEPDC1 G6PC2 CLDN3 RAE1 TGFBI TALDO1 HDLBP STMN1 GPT MPI PMM2 SLC37A4 TPI1 ALDH2 ALDOA PGM1 PKP2 GLRX ACSS2 HK3 EXT1 CASP6 PGK2 ADH1C GCKR CDK1 NUP153 FUT8 VEGFA COPB2 ISG20 ME1 RB1 NDUFV3 SLC2A3 EGFR GALK1 PC ADH4 MERTK G6PC1 GNPDA1 STC2 FAM162A CTH NUP43 SRD5A3 PFKFB1 STC1 CLN6 ALG1 NDC1 B3GAT3 MXI1 GYS1 HK2 DPYSL4 UGP2 GAPDH GPI MED24 TKTL1 CACNA1H AURKA BID MPC1 GNE SLC16A3 NASP B4GALT1 P4HA2 HKDC1 ADORA2B PAXIP1 ALDH7A1 FOXK2 NUP62 GAPDHS PFKFB4 TPBG SLC2A2 ABCB6 DDIT4 NANP B4GALT4 POM121 PPP2R1B ELF3 ALDH3A1 ALDOB CENPA NUP155 PCK2 PPP2R1A AAAS NOL3 AK4 PPP2CB SEC13 PGAM1 ALDH3A2 SLC2A1 IDH1 BPNT1 LDHB CHST2 SLC4A1 PFKFB3 GPC1 SDHC NDST3 CD44 NUP54 PGLS SLC2A5 B3GAT1 GCK GYS2

Column: 41598_2025_99818_MOESM4_ESM.xls-Sheet1-HDAC1
Genes (1087): RPL35 SRRM2 KLF6 ZNFX1 SMARCC2 ITM2B FLYWCH2 RPS12 SARAF PA2G4 RPL38 EIF3D FYB1 TCOF1 RPSA PFN1 CYTIP MTPN PPIL4 MRPL20 ATP5MF KMT2E RGCC NXT1 LSM1 HNRNPAB HDGF UBA52 ARID1A HSPA9 RBM39 PPP2CA CSRNP1 SMC3 PAXX HLA-DPB1 RAC2 BAX GTF2B AP2M1 RPL19 BUB3 ACTB SET TRIB1 TMA7 ARHGEF1 KARS1 AMD1 GUK1 ELF3 CDCA5 ATP6V1G1 RBM25 GZMA FUBP1 RPL29 CHMP1B PEBP1 CSRP2 EWSR1 CBX3 PRKDC EIF3A PRRC2C WTAP NSD3 MOB4 DFFA UBE2I MED4 NDUFS5 HLA-DPA1 RBM14 CCT7 FKBP1A MBD2 U2AF2 XRCC4 PRMT1 H2BC18 SNRPF ZWINT UBE2N ATP5MC2 SRSF5 H2AJ HNRNPA1 ANXA6 PSMA5 RPS18 TRAPPC1 PES1 ARGLU1 SF3A1 PCMT1 CHD4 HCFC1 SH3BGRL EIF4B NACA PRDX4 LAMTOR5 RPS17 PCBP1 PFKP CHCHD2 LCK CIB1 H2BC12 S100A4 CRIP1 SSU72 MTDH CST7 CDKN3 CHERP TFF3 H2AZ1 RPL14 NHP2 ANAPC16 PSMB9 CDYL SNU13 THRAP3 ARF1 NDUFB8 PSMD8 RPLP2 UBE2B ZNF280C SNRPA1 TAX1BP1 CCT2 TRIM28 ARPC1B BIRC5 SNRPB2 ABRACL ZNF331 GABARAPL1 HLA-DRB1 HNRNPU CCNA2 SERPINB9 COXFA4 MCL1 LSM3 RPS27A TAGLN2 SPR ISCA1 RPL4 PSMC5 PGK1 COX6C ATP5MG STK4 RPL24 RRM2 TRMT112 COX7A2L PSME3IP1 MARCKSL1 PSME2 TNFAIP3 ARPC5 JCHAIN CNBP RPL18A ACAP1 CD7 NOP56 RPS28 RAB5C SIRT2 TCP1 PPP1R12A EIF3H COMMD6 PPP1CC CHD1 ARID5B RGS2 MAPK1IP1L TANK RPL30 DHX9 PSMA1 RPL15 PSMA3 DECR1 RFC4 KRT19 DDX21 RWDD1 TPX2 CXCR4 PLP2 H3C1 DHX16 MBP ATP5PO PAIP2 NUDT5 EIF4A1 HSP90AB1 RNF7 MKI67 FNBP1 IL32 WIPF1 EEF2 HMGN4 VARS1 ZNF706 SFPQ RACK1 CYCS TOMM7 KHDRBS1 SELENOT CIAO2B RPS26 H1-2 REL PPIA HDAC2 FAU MDH1 XRCC5 BRK1 DRAP1 ARHGDIB LGALS3 SMARCA5 PCLAF CD99 PAPOLA NAP1L1 CCT4 GAPDH ANKRD28 ZMAT2 CIRBP MBNL1 OLA1 YLPM1 PABPC1 CSNK1A1 EEF1G IER2 PSME1 PCBP2 EIF3L STMN1 EEF1A1 YPEL5 SNRPE DDX39B PFDN2 RPL18 H1-3 U2SURP TPM4 CD3D POLR1F TMSB4X RPS24 PGAM1 SMC2 PPP1R18 RPS11 KRT8 HSPA8 CLSPN ADNP ENSA SATB1 IDS MRPL47 GTF3A RPL36A RPL35A H2BC9 GPBP1 H2BC15 PCNA RBM8A GPR183 BLOC1S2 RPS9 TOP1 RUNX3 SEC11C GHITM BTG3 UBE2L3 CBX5 MDC1 POMP HLA-DRA CCND3 UQCRB LSM14A DHX36 PSMB7 SYF2 GLIPR1 DDX6 YWHAQ CTSC DDX46 ASF1B MZB1 HMGN1 CD74 RALYL KIF5B CDT1 HNRNPH1 TOMM20 SUMO3 SNRPD1 ECHDC1 CD44 EIF4G1 GYPC PSMD13 POLR2G BTF3 SLC25A3 MAF1 HCLS1 UQCRH TNFRSF1B SH3BGRL3 ALB CD37 CAMLG AHNAK PRCC H2BC26 IARS2 GATAD2A FBL CDV3 PTTG1 ARL6IP1 PDIA3 CCL5 HNRNPH3 POLR3GL HNRNPD FYN AHSA1 ALG13 CBR1 RBPJ STK17B PHF20 NOP2 CDC42SE2 POLDIP3 CENPU RPLP1 SDCBP RHBDD2 TOMM22 ALDOB SRP19 ZC3HAV1 CCDC85B AKIRIN1 LIMS1 ILF2 CCT5 ATP1B3 CD69 THOC2 RB1 HSPE1 RPL21 JMJD6 RPL17 NAA50 PSMB2 SRSF11 HLA-E RPL6 NUP133 PAK2 RILPL2 BAZ1A DEK ERH EIF5A CD3G EIF3M RPL28 RACGAP1 ELF1 ALDH1A1 SF3B1 ZFAND6 PLAAT4 HLA-DQA1 ICAM3 PSAP MTA1 RRBP1 CNN3 RBX1 HLA-C LAP3 IL7R TERF2IP HNRNPDL PDAP1 SPOCK2 RPS3 MAP1LC3B PMAIP1 CREM H3-3A ACAT2 PRELID1 PYURF KHSRP MTA2 CALR BUD31 ARID3B FOSL2 LSM7 WAS RRP1B RNPS1 SS18L2 IDI1 SRSF2 RPA1 RPS7 H1-5 TBCB ZFP36L2 SF3B6 NONO DHFR RPL37A CYRIB TUBA4A RHOA TP53 CFDP1 DDX17 C11orf58 SAFB SNX9 RHOH NFE2L2 HIGD2A ADRM1 FXYD5 GPSM3 EP300 EHMT2 PPA1 STK17A HLA-DMA RAP1A CALM1 AKAP13 DNAJB6 MRPL9 VDAC1 RPL31 PNRC1 H2BC14 SYNE2 H2BC5 FAM50A ECH1 RAN HMGB1 HLA-DRB5 RBM17 SLC38A1 RPL36AL ALYREF CNOT6L DBNL SNW1 ARPC2 LEMD3 PRPF38B RPL7A PUF60 HLA-F MYH13 CAPZA1 TSPYL1 CELF2 ETF1 ARL4A RPL8 PKM CCNI HNRNPA3 CMTM6 ANXA1 HSPA1B SKP1 SSBP1 CHORDC1 RANBP1 PSIP1 PPP1CA IFITM2 VDAC3 RORA RPS16 SIRT3 ARID5A HMGB2 TMEM123 MAGOHB MAD2L1 IK NOP58 FKBP3 PRAM1 THUMPD1 VDAC2 PTBP1 IDH2 RPS10 RPL37 IFI27 PFKM MEAF6 RBM10 SRP9 JUN PPP2R5C FABP5 MRPL18 CKS2 ILF3 LSM2 RPL10A SF1 NR4A2 NDUFA12 PHF6 CLIC1 PSMB1 SRGN HINT1 H2BC21 HSPA4 DDX41 NUDT21 M6PR TALDO1 ALDOA LGALS1 UBE2S MRPL33 RSRC2 CLDN4 CDC42 HNRNPK TMPO TOP2A SF3B2 KLRB1 RBMX ST13 ARPC4 SAMSN1 EIF4H ARPC3 GTF3C6 SLTM LY6E SH3KBP1 ANXA7 ID1 ARPP19 IL2RG GBP2 ATP5F1C HSPB1 TPT1 COMMD7 COX7C TUBA1A SIRT1 OCIAD2 HSDL2 BZW2 JPT2 SSR3 PARP1 RPS3A RPS6 MRFAP1 PTP4A2 SHCBP1 NOP53 PPP1R2B SON RPL13 CNN2 MRPS6 FAM177A1 RANBP2 MED10 PHLDA1 MYL12B TUBB4B ZC3H15 ELOC G3BP2 SNRPC NUSAP1 RPS29 BANF1 CCT8 WIZ EID1 EIF1B COX8A ATP5F1B LRPPRC BCAS2 PSMD7 ANP32B GNAI2 RIMS1 CALM2 UBE2L6 CD48 PPP1R2 SMAP2 SARNP HLA-B ATP5MC3 RPS14 EEF1B2 H2AX RSL24D1 NDUFV2 B2M CD47 EIF3E ENY2 METTL9 LDHA NUDT1 DDX5 UXT PSMA7 MOB1A MNDA RPL34 PTMA HLTF BZW1 TERF2 RPL27A RPL7 HMGN3 SSR4 UBXN1 RPS2 NEFL ODC1 RPL39 DNAJA1 RPS23 ADGRE5 HSP90B1 HNRNPC LDHB EZR S100A11 WDR33 ROCK1 APRT CFL1 EIF3J SCAF11 KIF2C PHF5A MPC2 MZT2A GSTK1 PABPN1 EIF3I BCLAF1 H2BC13 PPP1CB XPO5 PBXIP1 EIF2S2 HLA-DQB1 PIM3 RPS4Y1 ELOVL5 TK1 TPM3 SH3GL1 ENO1 POLR1D SNRPB ITGAE RPS15A ACTG1 DNAJC8 HNRNPF HCST CENPM EIF1AX MTHFD2 MAPRE1 EMG1 EIF3G IRF1 LAPTM5 SEC11A COX4I1 ARHGDIA MAGOH CLDN3 LRRFIP1 EIF3F FABP1 POLR2K CDC37 HDGFL2 ZFP36L1 CKLF NSA2 FUS DYNLL1 CAP1 SURF4 MORF4L1 RPS21 ITM2A CDC5L AAK1 RPA3 XRCC6 C19orf53 DBI COPS4 H2BC3 CD52 SRRM1 RPL32 MAP2K4 ATP5F1A NSUN2 STIP1 H2AZ2 TPR HNRNPA2B1 GMFG RPL26 CCNB2 PARK7 PRPF40A RPS5 SUPT4H1 SPC25 LEPROTL1 SOD1 PFDN5 CORO1B PPHLN1 TYMS H3-3B SUB1 IFI16 RPL22 NASP ID2 PTGES3 ZC3H18 ATP6V0E1 SNX3 UPF1 UBE2D3 PPM1G TCEA1 PDCL3 PTPRC OSTF1 GTF2F1 SRSF3 CCT6A LYAR RPS27 VASP LGALS4 ACIN1 SYAP1 PHC3 DGUOK GLRX3 DDX24 DDX39A RPS4X ZFP36 RPS25 SIVA1 SH2D2A RAB5IF MACROH2A1 SRP14 MYBL2 SRSF7 DDIT4 RPL7L1 LTAP1 STRAP HMGN2 SLBP HLA-A JAK1 NDUFAB1 MDH2 G6PD GTSE1 CCDC59 PSMB6 FKBP4 RPL12 ALOX5AP ATP5F1E CMPK1 CALD1 SLC2A3 RPL11 GSPT1 CLEC2D VPS37B NCDN OAZ1 FMNL1 BTG2 COTL1 CLEC2B EDF1 MYL12A IKZF1 SNRPD2 ATP5PD SMC4 RPS19 SSB SLC25A5 DUSP2 KPNA2 MYL6 PSMC1 NOLC1 PRPF6 KRT10 JMJD1C H3C15 TUBA1B CD3E TUBB NOP10 NHLRC2 MPHOSPH6 DNTTIP2 RPL41 GFAP ARID4B ISG20 GDI2 HSD17B10 CARD16 NUCKS1 LSM4 RPL23A ARL4C ITGB2 NKG7 RPL27 WBP11 BRD4 NOC3L WDR74 PPIG GIGYF2 H4C1 CD2BP2 RPS13 UQCRC2 YTHDF2 EIF4A3 CCT3 CLK1 C9orf78 ZC3H4 RNF213 CLDND1 DDX42 UQCRFS1 PSMD4 TMEM50A SNRPG NUCLEOLIN H2BC17 NUP50 SMARCC1 PRDX1 RPS20 CD83 ZMYM3 ANKRD12 PHF19 TKT SLC25A6 RECQL PDLIM1 SDC1 HNRNPL NPM1 AURKB LIMD2 RPL9 ACTR3 MSN WDR1 RPL5 EIF4G2 ADAR GATAD2B HEXIM1 TMSB10 EIF1 RTRAF RHOG PLIN2 NDUFB9 CD247 ZRANB2 TRIR CD53 CALML5 HNRNPM BOLA2 DERL3 HMGA1 VCP C1QBP DCTN3 PSMA4 BTG1 FKBP11 RTF2 HSPD1 ITM2C RPL3 HNRNPR NAP1L4 DNAJC9 LCP1 ZYX TAP1 RPL10 H4C3 PHGR1 PSMB8 CCNH FKBP2 POLR1H PHB2 CEBPZ CWC15 RPL23 PSMB4 SUMO1 PIK3IP1 CSRP1 CRABP2 HDAC3 DUT EVI2A LSP1 COXFA4L3 TPI1 YBX1 SAP18 TBCA NCOR2 DDX27 RFC1 UBE2M RGS10 SELENOK NOL7 TMEM14B ARID3A HNRNPUL1 TUFM PSMB3 TSSC4 CENPF RPLP0 RPL13A NR1H2 JUNB CALM3 YWHAB CASP4 YWHAZ CACYBP PRDX2 TOP2B EAF1 EIF5 JPT1 EML4 SUMO2 RBM3 ARF6 RSL1D1 NUF2 HERPUD1 BIRC3 PCNP DDX3X DOK2 RCC2 LTB CORO1A NEDD8 LSM5 S100A6 CDK1 XBP1 ZNF207 UCP2 FOXP1 EVL DUSP4 NCAPG PDCD6 DHRS7 EIF3K NR3C1 GTF2I LITAF ATP5PB SERBP1 UBE2E1 RGS1 PDCD4 MYADM UBE2C LMNB1 RPS8 OST4 CAPZB DDX18 VIM CD2 PRKAR1A NUDC PSMA2 C12orf75 KRT1 UBE2D2 ANP32E IRF2BP2 ARL6IP5 FXYD3 HNRNPA0
